Paper: PMC11950320
Source: Rummagene, which extracts columns of genes from supplementary tables. Genes are given as human symbols even where the study used another organism, and not in the table's order.

Column: 41467_2025_58137_MOESM1_ESM.pdf-0-Gene; 41467_2025_58137_MOESM4_ESM.xlsx-Figure_2a-Figure_2a; 41467_2025_58137_MOESM4_ESM.xlsx-Supplementary_Figure_1c-Supplementary_Figure_1c
Genes (6): COX4I2 ZMYND8 ARHGAP22 MTHFR SIGIRR KLHL11
